Gene lists read by software from the paper's tables and supplementary files (Rummagene). Names were converted to human gene symbols, whatever the organism studied; row order is not kept.

Genes (12): COL17A1, COL5A2, COL6A1, CXCL14, DLK1, LCN2, MDK, MED1, MMP2, MSLN, PGR, RGS14
Column: bbaf559.nxml-Table_4-Biomarker

Genes (32): ATP2B3, CRHBP, CRHR1, DLG2, DRD1, FGF13, GABRG2, GJB1, GLP2R, GPR62, HRH3, KCNK1, KCNN1, P2RY2, PDYN, PRDM8, PRKCQ, PTGDS, RGS4, RGS5, RYR2, SCN2B, SFTPC, SFTPD, SNAP25, SOX10, SST, SV2B, SYN1, SYT9, TAC1, VAMP1
Column: supplementary_table_1_bbaf559.xlsx-Primary_recurrent-DB_paired

Genes (32): ATP8A2, CLUL1, CRHBP, CRHR1, DRD1, ENPP2, FBXO2, GDA, HHIP, HIPK4, HRH3, ITGAD, KCNK1, MATN3, NKAIN2, P2RY2, PACSIN1, PCSK6, PDYN, PIP4K2A, POPDC3, PPP4R4, PTGDS, RASAL1, RSPO3, SERPINI1, SIGLEC1, SLC39A12, SLC7A14, STXBP6, SV2B, TMEM61
Column: supplementary_table_1_bbaf559.xlsx-Primary_recurrent-DB_paired_nopath

Genes (32): ADAP1, ADIRF, AK5, ANO4, ARHGDIG, GABRB2, GALNT17, GRIN2A, IL12RB2, JAKMIP3, KCTD4, LGI3, MAL, MOG, MYRF, PCSK6, PDIA2, PDZD7, PLPP2, POPDC3, PRDM8, RASAL1, RBP4, RYR2, SEC14L5, SH3GL3, SLC6A15, SLC6A7, TLL2, TMCC2, TPPP, YPEL4
Column: supplementary_table_1_bbaf559.xlsx-Primary_recurrent-WGCNA

Genes (30): AK5, ALOX15B, ANKRD30B, ANO4, ARHGDIG, DNAJC5B, DPEP1, GABRB2, GALNT17, GRIN2A, HTRA4, IGFL2, IL12RB2, ITGAD, JAKMIP3, KCTD4, KISS1R, LCNL1, LGI3, LILRB5, MAL, PDZD7, PRDM8, RBP4, RYR2, SH3GL3, SLC6A15, SLC6A7, TLL2, TMPRSS3
Column: supplementary_table_1_bbaf559.xlsx-Primary_recurrent-ANOVA

Genes (32): ACP5, ASB2, ATP6V0D2, CCBE1, COX4I2, DPT, ENPP5, GABRA1, GABRA2, GPR83, GRIN2A, GRM1, HS3ST2, ICAM5, IGFL2, IL36R, LCN12, MAG, MEOX2, OTUD6A, PANX2, PPP2R2C, PTK6, RYR2, SACK1H, SCN1B, SGCD, SLC6A15, SNAP91, TRIM63, UGT8, YPEL4
Column: supplementary_table_1_bbaf559.xlsx-Primary_recurrent-mRMR

Genes (21): ARHGAP33, CELSR3, CRCT1, DEFB4A, KCNC2, KCNK15, LHX1, LRRC30, MAGEA4, MAPK8IP2, MPP2, PGC, RGS11, S100A2, SERPINB13, SERPINB3, SMR3B, SPRR1B, SPRR2A, SPRR2D, SPRR2E
Column: supplementary_table_1_bbaf559.xlsx-Normal_tumor-DB_paired

Genes (20): ARHGAP33, CELSR3, CT83, DEFB4A, HLA-G, KCNC2, LHX1, LRRC30, MAGEA4, MAPK8IP2, MPP2, PGC, PRRT2, RGS11, S100A2, SERPINB3, SMR3B, SPRR1B, SPRR2A, SPRR2D
Column: supplementary_table_1_bbaf559.xlsx-Normal_tumor-DB_paired_nopath

Genes (27): AMER3, ART3, ATP1A3, BSN, CAMK2N2, CDK12, CNGA1, COL2A1, CXCL14, EN1, EPYC, FGF12, IVL, KCNH2, KIF3A, LCN2, LRTM2, MED1, MSLN, NIPAL4, PGLYRP4, ROBO2, TMC3, TMEM145, TRPM8, TUBB4A, XKR7
Column: supplementary_table_1_bbaf559.xlsx-Normal_tumor-DB_unpaired

Genes (18): ART3, ATP1A3, BSN, CAMK2N2, CARMIL3, CXCL14, EN1, HORMAD1, IVL, LRTM2, MED1, MSLN, NIPAL4, ROBO2, TLCD3B, TMEM145, TRPM8, TUBB4A
Column: supplementary_table_1_bbaf559.xlsx-Normal_tumor-DB_unpaired_nopath

Genes (24): ALDH1A3, BDH2, CDH22, CNGA1, DEFB1, DENND2C, FABP7, FDCSP, FGFBP1, KLKB1, LANCL3, LOXL4, MALL, MOB3C, MYLK4, NEUROG2, OPRPN, OXTR, PPL, PTX3, RCAN1, RPL34, TMEM71, UGT2B7
Column: supplementary_table_1_bbaf559.xlsx-Normal_tumor-WGCNA

Genes (25): ADGRF1, AWAT2, BPIFB2, CDH24, CDYL2, DOC2A, FABP7, GRIN2A, HORMAD1, KEL, LRRC30, MAGEA4, MOB3C, OLFM1, OPRPN, PAPSS1, PKD1L1, SLC30A8, SMO, SNX31, STK33, SULT1E1, TMPRSS11D, ZCCHC17, ZFYVE9
Column: supplementary_table_1_bbaf559.xlsx-Normal_tumor-mRMR

Genes (28): ADAMTS2, ANGPTL7, BGN, BICRA, CALM3, CASP3, COL5A1, COL5A2, COL6A1, COL6A2, CPZ, FBLN1, IL17B, IWS1, LAMC3, LOX, MMP2, NEURL3, NTN4, P4HA1, PCOLCE, PLOD2, PLOD3, PXDN, TMEM164, TXNDC17, VCAN, ZBTB44
Column: supplementary_table_1_bbaf559.xlsx-Pre_post-DB_paired

Genes (24): ADTRP, ANGPTL7, BICRA, CALM3, CD1C, COL5A1, COL5A2, COMMD5, CPZ, CTHRC1, IL17B, IWS1, LAMC3, LOX, MMP2, MRS2, NDC1, NEURL3, ORC1, P3H1, RECQL4, TMEM164, TXNDC17, ZBTB44
Column: supplementary_table_1_bbaf559.xlsx-Pre_post-DB_paired_nopath

Genes (27): BAIAP2L2, CAPN11, CHPF, COL5A2, COL6A1, CRISPLD1, ELN, GPC6, IGDCC4, ITGA4, KLHL29, LAMC3, MDK, METTL22, MFAP2, MMP2, MUC7, MYOM3, NTN4, OXTR, P3H3, PCOLCE, PIMREG, PLOD1, PRND, TNN, TP63
Column: supplementary_table_1_bbaf559.xlsx-Pre_post-DB_unpaired

Genes (26): ATAD2, BAIAP2L2, CD1C, CHPF, CLPX, CPZ, CRISPLD1, DLK1, GPC6, HACL2, IGDCC4, IL17B, KLHL29, METTL22, MUC7, MYOM3, NEURL3, OXTR, P3H3, PIMREG, PRND, QPCT, RASL10A, SEZ6, TGDS, TP63
Column: supplementary_table_1_bbaf559.xlsx-Pre_post-DB_unpaired_nopath

Genes (26): AP2S1, COX5A, DCLRE1A, H2AX, HYLS1, IFT56, MRPL36, MRPL42, MRPS12, MYPOP, NDC1, NOP56, NR2C2, PAK4, PMPCA, RCN2, SAP130, SLC52A2, SPAG5, TDG, TOMM40, UBE2I, UBE2T, UBFD1, UQCC2, ZNF668
Column: supplementary_table_1_bbaf559.xlsx-Pre_post-WGCNA

Genes (25): BICRA, CALM3, CHPF2, CLPX, COL1A1, COL1A2, CPZ, FAAP24, FKBP10, FNDC1, GJA1, GPC6, HACL2, IL17B, IWS1, LETM1, LOX, NEURL3, SFRP4, SNX8, STK11IP, TGDS, TMEM164, UPK3BL1, ZBTB44
Column: supplementary_table_1_bbaf559.xlsx-Pre_post-ANOVA

Genes (25): ADAMTS2, CLPX, CYBA, FAM174C, FEZF2, GPC6, ITIH2, MAP3K10, MIGA2, MIOS, MOB3B, MTHFD1, MYPOP, NEURL3, PANX1, PGM5, PKM, PTK2, SCYL2, SYT9, TMEM119, TPM4, U2AF2, VPS26B, ZNF503
Column: supplementary_table_1_bbaf559.xlsx-Pre_post-mRMR

Paper: PMC12554635
